Gene lists read by software from the paper's tables and supplementary files (Rummagene). Names were converted to human gene symbols, whatever the organism studied; row order is not kept.

Genes (6): CSGALNACT1 ERG GHR GUCY1A1 HDAC1 PLA2G7
Column: 41416_2020_799_MOESM3_ESM.xlsx-LPD3-Genes
Caption: HDAC1. Pathway analysis suggested the involvement of Stat3 gene signalling (Fig. S6a, Supplementary data **2**)  Data Set 2

Genes (7): CSGALNACT1 ERG GHR GUCY1A1 HDAC1 ITPR3 PLA2G7
Column: 41416_2020_799_MOESM2_ESM.xlsx-LPD3-Gene
Caption: the LPD group vs all other LPD categories from the same dataset, Supplementary data **1**  Data Set 1

Genes (56): ABHD2 ACAD8 ACLY ALCAM ALDH6A1 ALOX15B ARHGEF7 AUH BBS4 C1orf115 CAMKK2 COG5 CPEB3 CYP2J2 DHRS3 DHX32 EHHADH ELOVL2 ERG EXTL2 F3 FAM111A GATA3 GLUD1 GNMT HES1 HPGD KHDRBS3 LAMB2 LAMC2 MIPEP MON1B NANS NAT1 NCAPD3 PDE8B PPFIBP2 PTK7 PTPN13 PTPRM RAB27A REPS2 RFX3 SCIN SLC1A1 SLC4A4 SMPDL3A SORL1 STXBP6 SYTL2 TBPL1 TFF3 TRIM29 TUBB2A YIPF1 ZNF516
Column: 41416_2020_799_MOESM2_ESM.xlsx-LPD5-Gene
Caption: the LPD group vs all other LPD categories from the same dataset, Supplementary data **1**  Data Set 1

Genes (9): CCL2 CFB CFTR CXCL2 IFI16 LCN2 LTF LXN TFRC
Column: 41416_2020_799_MOESM2_ESM.xlsx-LPD6-Gene
Caption: the LPD group vs all other LPD categories from the same dataset, Supplementary data **1**  Data Set 1

Genes (51): ACTG2 ACTN1 ADAMTS1 ADGRL2 ANPEP ARMCX1 AZGP1 C7 CCN1 CD44 CHRDL1 CNN1 CRISPLD2 CSRP1 CYP27A1 DES EGR1 ETS2 F5 FBLN1 FERMT2 FHL2 FLNA FXYD6 FZD7 ITGA5 ITM2C JAM3 JUN KHDRBS3 LMOD1 MT1M MYH11 MYL9 NFIL3 PARM1 PCP4 PDK4 PLAGL1 RAB27A SERPINF1 SNAI2 SORBS1 SPARCL1 SPOCK3 SYNM TAGLN TCEAL2 TGFB3 TPM2 VCL
Column: 41416_2020_799_MOESM2_ESM.xlsx-LPD7-Gene
Caption: the LPD group vs all other LPD categories from the same dataset, Supplementary data **1**  Data Set 1

Genes (65): ABCC4 ACAT2 ARHGEF6 ATP8A1 AXL CANT1 CD83 CDH1 COL15A1 DCXR DHCR24 DHRS7 DPYSL3 ENTREP1 EPB41L3 FAM174B FBN1 FCHSD2 FHL1 FKBP4 FOXA1 FXYD5 GNAO1 GOLM1 GPX3 GTF3C1 HPN IFI16 IRAK3 ITGA5 KIF5C KLK3 LAPTM5 MAP7 MBOAT2 MFAP4 MFGE8 MIOS MLPH MMP2 MYO5C NEDD4L PARVA PDIA5 PIGH PLEKHO1 PLSCR4 PMEPA1 PRSS8 RFTN1 SAMD4A SAMSN1 SEC23B SERPINF1 SLC43A1 SPDEF SPINT2 STEAP4 TMPRSS2 TRPM8 TSPAN1 VCAM1 WIPF1 XBP1 ZYX
Column: 41416_2020_799_MOESM2_ESM.xlsx-LPD8-Gene
Caption: the LPD group vs all other LPD categories from the same dataset, Supplementary data **1**  Data Set 1

Genes (18): ABHD2 ACAD8 ALOX15B C1orf115 CAMKK2 CYP2J2 DHRS3 EHHADH F3 GATA3 HPGD LAMC2 MIPEP MON1B PDE8B PTK7 SCIN STXBP6
Column: 41416_2020_799_MOESM4_ESM.xlsx-LPD5-Gene
Caption: LPD group vs all other LPD categories from the same dataset, Supplementary data 1. LPD**3**  Data Set 3

Genes (12): ANPEP AZGP1 CD44 CSRP1 CYP27A1 FBLN1 FZD7 KHDRBS3 NFIL3 RAB27A SNAI2 TGFB3
Column: 41416_2020_799_MOESM4_ESM.xlsx-LPD7-Gene
Caption: LPD group vs all other LPD categories from the same dataset, Supplementary data 1. LPD**3**  Data Set 3

Genes (6): ARHGEF6 CANT1 EPB41L3 FOXA1 PMEPA1 SPDEF
Column: 41416_2020_799_MOESM4_ESM.xlsx-LPD8-Gene
Caption: LPD group vs all other LPD categories from the same dataset, Supplementary data 1. LPD**3**  Data Set 3

Paper: PMC7217762
